Paper: PMC11139953
Gene lists read by software from the paper's tables and supplementary files (Rummagene). Names were converted to human gene symbols, whatever the organism studied; row order is not kept.

Column: 41598_2024_Article_63269.nxml-Table_1-Symbol_of_protein-coding_genes
Genes (20): NEDD8, TXN2, SSU72, TUFM, TIMM17B, SDHC, AP3S2, NDUFA2, EDF1, LAMTOR2, MAP2K2, BABAM1, POLR2J, LTAP1, DNAJA2, CINP, LAMTOR5, IDH3G, RBX1, CLPP

Column: 41598_2024_63269_MOESM1_ESM.xlsx-335_HKgenes_Gini_index-subject-Gene_symbol
Genes (335): GPS1, LSM3, GABARAP, DLST, SSU72, OSBP, IBTK, ZNF787, MRPS18C, UBE3B, COX4I1, IDH3B, PMPCB, MRPL45, LAMTOR2, METTL2A, SMIM26, SF3B5, TIMM29, DNAJA2, UBL5, CLNS1A, TSR3, PRKAG1, COPS7A, PHB2, TIMM10, ATP5F1E, EPN1, SCYL1, NDUFS6, SLC35E1, MAPKAP1, MUL1, UBE2L3, LSM5, SCAMP3, SUPV3L1, PSMB1, DPM1, TMEM126A, ARMH3, EDF1, ELP3, THOC7, RER1, MICOS10, MRPL21, RRP36, SURF1, YIPF3, XPNPEP1, HAX1, TXNL4A, SNU13, YKT6, HDLBP, MIX23, POP4, FAM120A, NAXE, EIF4H, EXOSC1, PRCC, TIMM17A, TSLIG1, TOMM22, THAP4, GADD45GIP1, PLA2G12A, UBE2D2, SDHAF2, NDUFV1, USE1, MFN1, USP7, JTB, C5orf22, TIPRL, NSUN2, CDC123, MRPS5, UFC1, CHMP4B, CRCP, NDUFA2, GFM2, CHMP6, MRPL30, UBE2A, SMDT1, COMMD9, SCO1, SLC25A26, RAB7A, RNF7, RAB1B, MRPL16, MRPL24, PSMC4, VPS29, FASTKD4, MRPL2, RNF181, ARL6IP4, ABCB7, SSBP1, PSMC6, LARP1, MRPL37, OXA1L, MRPL38, DENR, PSMB2, MAP2K2, NOP9, MTRES1, EIF3K, TOMM5, NDUFAF8, EIF2AK1, UCHL5, RARS1, MRPS7, MRPS34, MRPL57, TMEM186, PMPCA, DCTN2, NSFL1C, KPNA6, UBE2V1, AKT1S1, TARS2, EMC4, TUFM, MRPS17, CIAO1, UBE2F, PPP1CC, IDH3G, ANAPC11, SMG5, CTDNEP1, DCAF11, MRPS11, NUBP2, ATP5MF, ATP5MJ, ARF1, CSNK2A1, SNRPD3, METAP2, CLPP, IWS1, ZC3H15, TMEM223, HMCES, TTC1, PARL, SUMO1, SUCLG1, RIOK2, DNAJC7, UGGT1, ELAC2, MRPL52, SRP68, DCTN4, TIMM17B, URM1, SLC35A4, GRSF1, SDHC, CLPTM1, PDAP1, NFYC, SGTA, EI24, COPZ1, DAP3, DMAC2, STRAP, MTIF2, SUPT4H1, SAP18, MRPL4, TNPO3, TXN2, ZNF622, HINT1, DMAC1, USP10, PSMC2, TIMM44, NDUFS3, ANKRD17, PPP6C, TMEM203, MRM2, CHMP2A, RBX1, PSMA1, SNF8, NDUFB4, POLR2B, GLYR1, MED11, UBQLN1, EIF3I, ATP5PO, COX16, TM9SF4, ATP5PB, NDUFB8, ERAL1, PSMB4, POLR2E, EXOC4, MRPS16, STOML2, UBE2K, NEDD8, COMMD3, MRPL10, NARS1, MRPS2, AP3S2, MCTS1, DDX1, LTAP1, PDCD2, ACP1, DNAJA3, GBF1, TRPC4AP, MRPL22, ARFGAP2, UBE3C, PFDN1, NTPCR, HDHD5, AIMP1, PHF5A, EMC8, MRPS30, CINP, MRPL11, SUMO3, CHCHD4, BABAM1, IMP4, TOX4, BCKDK, LAMTOR5, ATP5MG, SLIRP, MAIP1, RTF2, MRPS27, TIMMDC1, TMEM131, IER3IP1, MRPL9, SRP9, CHCHD2, POLR2J, GSPT1, OPA1, SLC25A3, OAZ1, NDUFA11, VPS72, MRPS22, ATP5MC2, PPP5C, PSMB7, COPS6, POLR2C, MRS2, VPS4A, UBL4A, KGD4, MLF2, NELFB, SPAG7, MRPL58, MRPL27, METTL2B, YME1L1, FIS1, C9orf78, ATG4A, MRPL44, STUB1, CHCHD1, BMS1, NDUFA10, MRPL20, TSG101, PSMD13, AAMP, NCBP2AS2, RNF10, PPP2CA, MRPS24, OCIAD1, MCRS1, EIF4E2, SNAPIN, TOMM6, DNAJC11, MRPL28, SNRNP35, C19orf53, PSMA5, PEX2, RNF167, USP39, TOMM70, TIMM22, ZMAT2, GPN1, GOSR1, VCP, VPS26C, NAP1L4, TFG, HIGD2A, NDUFB7, PSMC5, RTCA, PSMA2, PSMB3, CCT8

Column: 41598_2024_63269_MOESM1_ESM.xlsx-529_Hkgenes_Gini_index-tissue-Gene_symbol
Genes (528): PGGT1B, MRPS26, ANP32A, RALGAPB, MED14, VRK3, WDR24, PSMC6, KGD4, AIMP1, AP1G1, FBXO3, SAP30BP, GOLGA2, RER1, TMEM219, SCAF4, SEPHS1, MRPL16, MCEE, OCIAD1, FHIP1B, DCTN5, C18orf32, SMARCD1, SLC35A4, DMAC1, AAMP, OGFOD3, HINT1, CFAP298, TSLIG1, EEFSEC, KIAA1191, WRNIP1, MRPL40, PKN2, EDC3, AGO1, RBM22, TAF15, NSUN2, SDF2, CCAR1, LAMTOR2, ZNF7, COA3, BRD2, POLR2C, TSR3, RCC1L, UBAP2, GORASP1, NFS1, VPS28, ELOF1, MTPAP, BRF1, FIS1, RSRC2, DNAJC17, MAVS, NDUFC2, PPP2CA, TMEM128, URM1, ATP5F1E, NDUFV2, CHTF8, LAMTOR1, NUDCD2, TUFM, CHID1, TMEM248, HNRNPD, SNRNP35, VPS52, INTS14, NRDE2, SDF4, TMEM222, NAA60, EIF2B5, TMA7, STK25, HDDC2, MED6, ABT1, NFYC, ACOT8, ACP1, MTIF3, GPS1, NFATC2IP, COX16, EDC4, ZDHHC6, GNPTG, SUPV3L1, BSDC1, ISCA2, KRIT1, SURF1, DNAJC16, UBE2Z, TRAPPC3, UBQLN4, NDUFB10, THAP12, PI4KB, ZNF3, FAM174A, GOLGA1, ARHGAP17, RAB4A, SNX5, OAZ1, UQCR10, EWSR1, MARCHF5, CTBP1, TIMM17B, CHCHD5, LAMTOR3, CINP, TAOK2, DESI2, C1orf174, UNC50, BAG6, DDA1, TMEM129, SLTM, NDUFB1, TUSC2, ATP5MJ, PMPCB, FBRSL1, NONO, COMMD5, KMT5B, GPBP1, PPP4C, RXRB, CCNC, MRPL2, VPS4A, CNEP1R1, C8orf76, CHCHD7, ANAPC11, ATP5F1D, ADNP, TEX261, GTF3C1, NUBP2, SPPL3, AK2, QRICH1, DDX49, EIF2B1, THAP4, PPFIA1, DVL1, TBCE, ELP5, LSM3, GTPBP10, SUZ12, ZDHHC5, UBAC2, PGRMC2, PIGH, MRPL42, POLR2J, CCDC97, NDUFV1, TMEM203, TAF11, RAB1B, MRPS34, FBXW2, COX7C, EDF1, RMDN1, FBXO7, KMT5A, RFXANK, ZNF207, SRSF8, TMED1, MBD1, TM9SF4, STRN4, SCYL2, TOMM6, WIPI2, TRAPPC9, EIF2AK1, EXOSC7, DELE1, NOSIP, MAPKAPK5, YIPF3, VPS25, PROSER1, MAEA, E4F1, HDAC8, APEX1, CLK3, OARD1, NDUFA2, YIPF4, WDR37, ATP5MC2, PALS1, SFT2D1, HDAC3, CLPX, TMBIM4, NAXE, CCDC22, ATG5, FBXO38, LSM4, VPS26B, PARL, MYNN, CUTA, SUPT4H1, GTF3C5, SUGP1, SSU72, TUBGCP2, C9orf78, ADIPOR1, GOSR1, RARS2, CCAR2, ABCB7, ECI1, UPF1, USP39, CNOT2, UBL5, AURKAIP1, SNW1, SDHAF2, FOXRED1, BTBD2, NKAPD1, WDR83OS, RAB22A, MRPL49, TM2D1, LSM6, CTDNEP1, PRPF31, HARS2, NUB1, ABHD17A, NIT1, TIMM50, XPO7, ERAL1, PSME3IP1, TMEM11, PRPF6, MRPS15, COG8, ECSIT, PIH1D1, DHPS, AKR7A2, PRPF40A, NDUFS6, CPSF7, TRPC4AP, TBP, TIMM13, HSPA14, UBE2J2, TRAPPC2L, KLHL12, RBM17, SMIM26, PPP6C, PIGC, GID8, TADA2B, RNF121, TSC2, CCDC12, TRAPPC13, COX15, VPS51, SYNJ2BP, NDUFB7, PTCD1, DDX42, PPP4R3B, CSNK2B, TMEM69, RBAK, UBXN6, ZNHIT1, TRIM41, MAPK1, MRPS21, VPS54, MRPL57, DDX41, BAP1, USF2, ZNF282, C1orf52, ZFAND6, HNRNPL, COMMD3, ZNF764, SMIM19, NDUFA7, ANKHD1, SH2B1, COX19, NELFCD, CHCHD1, MRPL43, PCYT1A, PRKCSH, IER3IP1, WDR20, PMPCA, NCAPH2, RBX1, CSTF1, TFG, DPM1, ATRAID, GRSF1, TBC1D13, ARFGAP2, NUMB, LSM5, CARS2, ARAF, PDPK1, DPY30, PMVK, SUMO1, NDUFV3, NAA38, DHX30, NDUFB11, EBAG9, SDCCAG8, UBE2E3, TENT2, CIAO1, SMPD4, ARF5, NDUFA10, SCYL1, ZNF768, BRAT1, CHTOP, RAF1, SMG7, MRPS24, POLDIP2, GMPR2, METTL2A, PPCS, FASTK, RALY, SPAG7, PPP6R2, NDUFB6, TMED4, ZNHIT3, SELENOT, TOP3A, ELOB, RTCA, DLST, PDXDC1, IFT25, NAP1L4, EXOC4, DNAJA3, XIAP, TMEM18, TXN2, PYM1, PHB2, STAMBP, COMMD4, COX7A2L, MRPL20, UQCR11, COX5B, GTPBP6, MTG2, PTGES2, IST1, EXOSC10, FKBP15, PABPN1, CHMP1A, MTX2, SHARPIN, SIKE1, TRMU, RAB2A, DPM3, MFSD11, OXSR1, TPRA1, PSMD9, JTB, SLC25A38, ERVK3-1, GSTK1, PMF1, BABAM1, ZCCHC4, YIPF6, CDC42BPB, MCRS1, PTPMT1, ZFPL1, NDUFB2, NCOA6, NDUFB5, GLRX5, DNAJB12, ATMIN, LAMTOR4, TIMM22, MRGBP, IDH3B, COQ5, ALKBH1, MRM3, VPS39, MRPL4, CSNK2A1, RSPRY1, HIGD2A, MARK3, ERGIC3, CWC15, FOXJ3, PQBP1, CACTIN, CTCF, GFER, FAM32A, UBN1, SP2, PEX2, COX6C, NDUFAF3, LSM14B, SNRPD3, BRD9, RBM23, LRRC14, STK11, MRPS2, NCBP2AS2, TAF4, TCF25, TMEM14B, SLC39A9, CDKAL1, VTI1B, RPS6KB2, RABL6, RCHY1, LARP4B, MRPS7, YTHDF2, TARDBP, VPS11, KIN, ZNF672, NCOR1, TRPT1, ZBTB35, MRPL38, MRPS31, EFCAB14, ANAPC2, HNRNPA2B1, METTL2B, UBR2, SMIM7, DUSP11, LUC7L2, UBA5, GPBP1L1, ASCC2, NDUFS3, PIN4, SCO1, SEM1, EEF1AKMT2, EIF1AD, SART3, NAA35, G6PC3, GABARAP, UBL4A, KIAA2013, RAB14, AKT1S1, N4BP1, COX4I1, TIMM29, NSD2, DMAC2, ACSF3, OXA1L, EYA3, DR1, SDHC

Column: 41598_2024_63269_MOESM1_ESM.xlsx-118_Hkgenes_Overlapped-Gene_symbol
Genes (118): TIMM17B, ERAL1, NAP1L4, NDUFA10, UBL5, ATP5MC2, RAB1B, GRSF1, MRPS24, PPP6C, SDHAF2, SMIM26, MRPL2, TMEM203, HIGD2A, ABCB7, SCO1, NDUFV1, TSR3, PMPCB, PHB2, MRPL57, EXOC4, PEX2, SDHC, PMPCA, NDUFB7, VPS4A, DPM1, NSUN2, ATP5F1E, POLR2C, TIMM22, YIPF3, MRPS7, USP39, LAMTOR2, POLR2J, MRPS34, CSNK2A1, MRPL38, HINT1, BABAM1, MRPL16, SUPT4H1, METTL2A, CIAO1, TSLIG1, ACP1, OCIAD1, SNRPD3, TOMM6, SSU72, COMMD3, COX16, DLST, MRPS2, SNRNP35, ARFGAP2, GPS1, LSM3, TM9SF4, EIF2AK1, NAXE, EDF1, COX4I1, METTL2B, DNAJA3, CTDNEP1, MCRS1, IER3IP1, AIMP1, NCBP2AS2, TFG, C9orf78, KGD4, NDUFS6, SUMO1, IDH3B, SLC35A4, RTCA, DMAC2, TIMM29, TUFM, PSMC6, AAMP, AKT1S1, NDUFA2, MRPL20, GOSR1, OAZ1, ANAPC11, FIS1, CINP, NFYC, NDUFS3, GABARAP, DMAC1, TXN2, SUPV3L1, OXA1L, UBL4A, JTB, RER1, LSM5, SCYL1, MRPL4, THAP4, CHCHD1, SPAG7, PPP2CA, PARL, ATP5MJ, SURF1, NUBP2, TRPC4AP, RBX1, URM1
